Source: Rummagene, which extracts columns of genes from supplementary tables. Genes are given as human symbols even where the study used another organism, and not in the table's order.

Genes (24): ACE2, DNAH1, DNAH5, FOXJ1, FURIN, IFNB1, IFNG, IFNL2, ITGA6, KRT5, MUC5AC, MUC5B, TFF3, TLR1, TLR10, TLR2, TLR3, TLR4, TLR5, TLR6, TLR7, TLR8, TLR9, TMPRSS2
Column: DataSheet1.docx-4-Gene_product
Caption: Click here for additional data file

Paper: PMC8963460
